Gene lists read by software from the paper's tables and supplementary files (Rummagene). Names were converted to human gene symbols, whatever the organism studied; row order is not kept.

Genes (5): TLR3 TLR1 TLR5 TLR9 TLR7
Column: pone.0219245.s004.docx-0-Unnamed_0
Caption: Number of cores used per patient for positive and negative scoring.(DOCX)  Click here for additional data file

Paper: PMC6636725
